Paper: PMC5191844
Gene lists read by software from the paper's tables and supplementary files (Rummagene). Names were converted to human gene symbols, whatever the organism studied; row order is not kept.

Column: copd-12-035.nxml--Th2_Tc2
Caption: variables primarily related to Th1/Tc1 cell, Th2/Tc2 cell, macrophage, and epithelial cell processes, respectively (**Table 2**)  Directly associated variables among the soluble analytes and T-cell chemokine receptors, structured in four groups of pathwaysCXCR4CD69IL-4CXCL9VEGF
Genes (5): CD69, CXCL9, CXCR4, IL4, VEGFA
